Paper: PMC6422937
Gene lists read by software from the paper's tables and supplementary files (Rummagene). Names were converted to human gene symbols, whatever the organism studied; row order is not kept.

Column: Table_2.xls-Supplementary_Table_2-Unnamed_2
Caption: 10 SNPs in southern were found exhibiting association evidence with AD (P < 0.05) (**Supplementary Table 2**)  Click here for additional data file
Genes (29): WIF1, MR1, FRMD4A, NRXN3, TPST2, PIWIL3, SNRNP70, GNA13, SPAG17, IRX1, MCTP1, PARP8, LHX9, CORO2B, CARD18, ZNF532, WSCD2, SLC38A10, ACOD1, GAS2, RYR2, KCNQ1, ASB3, SASH1, NFASC, ORC5, KCTD16, ADARB2, HCRTR2
